Paper: PMC10153576
Gene lists read by software from the paper's tables and supplementary files (Rummagene). Names were converted to human gene symbols, whatever the organism studied; row order is not kept.

Column: iovs-64-6-3.nxml--Gene
Caption: matrix in vitreous and cartilage.64 The various subtypes of Stickler syndrome are listed in **Table 1**  Known and Suspected Genetic Causes of Stickler SyndromeCOL2A1COL11A1COL11A2COL9A1COL9A2COL9A3BMP4LOXL3LRP2
Genes (9): BMP4, COL11A1, COL11A2, COL2A1, COL9A1, COL9A2, COL9A3, LOXL3, LRP2
